Source: Rummagene, which extracts columns of genes from supplementary tables. Genes are given as human symbols even where the study used another organism, and not in the table's order.

Genes (774): LIN9 IL4I1 CDCA2 KBTBD3 ZMYND19 SKP1 SEPTIN3 FBXO11 KIAA0040 LONRF2 MXD4 TMEM129 MTHFD1L OMD PPM1G TEX10 TMEM161B TNFRSF14 NCOA7 ITM2B SERTAD3 HDGF FNIP1 SLC25A26 KICS2 NECAB3 SNX8 ASB13 CIAPIN1 PPP1R36 SELENOT G6PC3 USB1 NLRX1 MRPL3 SMOC2 RALGAPA1 ACE2 CCT6A MYOZ3 HAUS8 CHCHD5 PPP1R14B BBS12 ZNF540 CCDC170 TICRR TTC8 C5orf15 CDAN1 PDHA1 CBR4 COASY KGD4 BRD8 CGRRF1 TTC14 HENMT1 OGA DCTN4 APBB3 RPS27L MRPS17 IQUB RIPK2 PDE6B TPRG1 TGIF2 APBB2 RPL15 MPP7 RBKS CABLES2 LRRC17 MED8 RORA SLC7A8 ACAT2 CDC42EP1 RCOR2 RABEP1 ATP2A2 COQ7 MRPL43 KCTD6 NUDT18 SCCPDH RAMP2 CDK5RAP3 TIGD6 SLC16A10 ZBTB4 IKBKB GPC2 HCCS ANKHD1-EIF4EBP3 LRIG3 TCEA2 ZNF18 UHRF1 ASF1B FLT3 EXOSC2 FBXW4 ELP3 NME5 PCF11 CHD1 MBD6 MACIR FAM120A TOGARAM1 DNAAF1 CFAP184 RAD51 SARAF CPEB3 CFAP69 SLC25A35 CCDC106 AGGF1 PHOSPHO2 FANCB RIC8B SUCLG2 KCNJ11 IFT43 IFT57 RASAL1 ALG3 RSBN1 TMEM26 RPL13 PLIN2 TSPAN31 SPCS1 TMBIM6 RGS11 NDFIP1 RGS22 ADCY9 ADGRB2 ABHD1 DNAJC4 GPRIN1 SLURP1 BECN1 NDUFA2 ACAA1 RRP36 AAAS SMYD2 PATL1 UBE3A TSPAN1 NPDC1 NEIL3 EFCAB14 TSPAN13 CERS2 PATJ CLMB ASCC3 MAN2B2 ZNF688 IRF2BP1 DNASE1 SLC22A5 PPM1J MEIS3 GPN2 LRR1 PHYKPL LBR SUB1 SHROOM4 TAF5L BTF3 RNF14 TEKT3 P4HTM KIAA0232 CACNA2D2 MS4A14 CKS1B RRAGD GMPR2 GAMT SLC7A2 SCAMP1 SLC24A1 STIL SAPCD2 XAB2 CFAP410 EVL NDRG1 DSN1 SYTL1 CCDC32 CKAP2L ZCCHC12 TMEM9B RDH16 MIPOL1 CSNK1G3 UXT MDK NAA38 ENY2 MTX3 RAB18 KLHDC1 SLC6A14 GAS2L3 GHDC LRRC46 DBP TEDC2 GOLM2 NXPH3 FAM174B ABHD14A CARD10 TTLL4 HES6 BCL11A ZMAT1 EFCAB6 DEGS2 HEXIM2 FAM174A COQ6 SYNCRIP ZFYVE1 GNPDA2 MRFAP1 RERE FBXO15 RAB29 NCK2 EML4 TBC1D31 CCDC74B CREBL2 PCSK4 ASB8 ACOT7 ARHGEF39 ZNF839 CSRP2 RCOR3 FMNL2 FAR1 SYT9 WNK4 E2F5 HAGH TUSC2 PDIA6 NUDT6 RAB2A GPD1L FAM13B CABP4 CRY2 PKMYT1 HMGB2 HSD17B2 EFCAB12 PSMB5 VGF SKA3 ZMYND10 SGSM2 CEBPB DNAI7 FAXC ME3 CAD MTBP ZBTB47 PHYHD1 DNAJC14 ADD1 PCNA DNAJC9 DNAJC12 SNRPD2 HASPIN TRIM37 SRD5A1 LRP10 SMCO4 SUOX NPRL2 UGCG GLB1L NEDD4L BBOX1 CYB5D2 RTN2 AK5 LIMCH1 FAM234B CA12 HNRNPAB PRR11 ACTR3 ZSCAN2 RHEB GLT8D1 FBXL5 ZNF695 SYTL2 TMEM123 TMEM51 NFIB AKR7A3 TRAK1 PINK1 FAM120AOS RPH3AL PNPLA4 RETREG1 TOX4 YWHAQ CDC25B OCEL1 TEX264 NUP50 ASS1 TMEM175 PCM1 UBE2E3 CCDC167 UBXN10 NICN1 TBC1D9 FAM111B RPL13A NOS1AP TMEM145 GRAMD2A PCP2 CARD9 MICAL2 CACNA2D4 SPRYD3 ECI1 TESMIN ARFGEF1 CIP2A CFAP157 BORCS6 ZNF442 TXNDC15 NBEA SUV39H1 SPHK2 CALML5 PREX1 CPA4 LRRC51 HEATR3 YIPF4 ALDH6A1 LPAR2 TIGD2 CTDSPL UFD1 NABP1 CYB5D1 RRM2 PFDN5 SPATA20 SIGIRR LYPD6 POC1A TTC6 ERBB3 ILF2 KRT7 EIF4B TAPT1 RPL5 RNASE4 CHCHD3 MEX3B P2RX4 ABCA3 MCUR1 RAMP3 RAB30 NEK10 SRPK2 AUNIP HOMER3 DLG4 PCBP2 NXPE3 TMBIM4 DYNLRB2 NINJ1 MMS22L ODC1 ADCY1 CHRNA5 EPHB6 ZNF563 FANCC ACOT4 UBE3B CHMP4B LMO4 GLI3 FAM91A1 WDR53 PPP1R14C CENPL CHCHD2 SRSF5 LIAS IVD RBM28 DPM1 TRIM2 TLE1 DNAAF4 RAB11A ATL2 RTN1 POLR2A PLCD3 DELE1 ZNF671 SLC19A1 SHQ1 ACOT9 CIPC PPAT RTN4 SLC52A2 INPP4A AP1AR CFAP70 NXPH4 KIF13B TLR9 PDE7A DEPDC1B PIERCE1 KCNG1 CCDC74A GLS2 KCNE4 PSMC3IP CHMP2A POLR2L PNPLA5 CCDC66 SMUG1 NUDT16 AIF1L AHNAK HDHD2 CELSR2 NFIC STH SYTL3 RAD50 BTRC PAN2 FIRRM METRN KNL1 SNRPG SCRN2 CCDC18 CENPH TBC1D19 MARCKS AMT KRT222 CYRIB DENND1A MSH3 ULBP2 MZT2B ARPC5L AGR3 MPPE1 TRMT10A KAT6B SKP2 NUP205 VPS39 TXN SSH3 TCEAL3 CARD19 CROT PPP1R3C FUCA1 PALM VEZF1 C3orf52 ZC3H14 MYG1 SEPSECS SYTL4 MAPRE2 NFIL3 SLC61A1 ECE2 SIL1 DUSP15 STARD10 PSMG1 EME1 TENT4A PTDSS1 HTR3A CYB5R1 DRC3 PDCD6IP GFRA1 MRPL18 CASP9 PIGT ELF2 NEMP1 CKAP2 UGDH ZNF484 DKC1 RMI2 CRIP1 TIPIN PNPLA2 PDHB PLCD4 CERS5 ACADS GEMIN8 POC5 MRPS5 FANCD2 MAPDA THYN1 YWHAG POP1 ZNF623 BBS4 UBE2V1 LSG1 UQCRB LPP BLOC1S1 E2F2 TMEM237 CCNDBP1 CHAF1B HIVEP1 FANCE LRRC56 BTD ZNF395 EXOC6 NOSTRIN CCDC25 RAD17 DHCR7 SLC7A4 CCDC24 SPEF2 C5AR2 ATXN2 UBE2V2 BORCS7 DENND5B SRARP MTMR9 FBXL15 ABLIM3 UBE2B FGD3 TUBB8 E2F7 RIT1 HPDL TIMM8A SGO2 BNIPL DAZAP2 CCNJ LIAT1 PRELID3B TCEAL4 SAP18 SLC67A1 PSAT1 SNAPC2 SPDL1 CYB561D2 TOLLIP ITPR1 RARRES1 HMGCL ARL1 TNS2 TES KIF2A HSD17B8 SFXN2 RPL41 E2F3 FYB2 CENPK SLC25A13 CMYA5 ZNF441 PRKAB1 TMEM41B PSRC1 CBX2 NAE1 IGFALS THTPA RNF145 SEL1L FSIP1 COQ10A CBX7 DBNDD2 IQCH VRK1 NDUFAF3 ELP2 C8orf76 MIDEAS C3orf18 ZNF792 RYK PEDS1 ARSG ST14 KIAA0825 NUBPL CPSF6 MANBAL ATP5MC2 RUMY4 DIXDC1 GLYATL2 TMEM144 KLHDC2 MRPL13 HSPB1 EML2 MCCC1 LCMT2 B4GALT5 USP39 LMNTD2 THSD4 CASP2 PADI2 PCBD2 DDX46 ZNF608 SMAD5 RETREG3 PEX13 PSD3 NPHP1 CMBL HDAC11 AKR7L ZNF721 BPNT2 MACROH2A1 ZNF740 ARID4A SLC36A4 RFC2 SLTM MRNIP DPH3 CCDC126 TAF2 MTFR1 PLEKHH3 NISCH RAB17 TLCD3B ZCRB1 YEATS2 ZNF446 METTL15 ATP11C TRPV6 SOX11 LEF1 EXOSC4 RSRC1 AARSD1 SLMAP MORN4 EEF2 FUZ MSL3 ALAD PLCH1 GSTO2 DIS3L CPLX1 HSPA14 VPS25 HOMEZ DCAF13 SYNC KCNK6 SLC25A38 MAP3K12 MYL5 CDON MOAP1 MZF1 TMEM97 NECTIN2 LETMD1 PURA PPP3R1 ASB18 ZNF20 ZNF30 KLF11 XPO5 HDAC2 STMN1 HTT CSAD IDUA LAMP3 GSDMC MRFAP1L1 MDP1 MTERF3 PRG2 TUBG2 SCPEP1 SETD3 NOVA1 TARS1 ELOVL2 BBOF1 NIPAL1 ARHGEF12 FBXO38 GATAD1 NAMPT AMER1 TM9SF1 BET1L SLC6A16 CCNF EVA1B TNNT2 ZBED4 C5orf34 FBXO5 USP47 BCAT2
Column: bcr3017-S6.XLS-Table_S4_828-probe_set-Unnamed_1
Caption: and used the remaining 803 genes (828 oligonucleotide probes) (Table S4 in Additional file **6**)  Additional file 6Supplementary Table S4 CMTC 828-probe set including Illumina probe ID, gene symbol and expression log2 ratio for each of the 828 probes, as well as the mean log2 ratios and statistical relationships among the three CMTC groups of 149 breast cancers in the training cohort. CMTC = ClinicoMolecular Triad Classification  Click here for file

Paper: PMC3262204
